Paper: PMC3857037
Source: Rummagene, which extracts columns of genes from supplementary tables. Genes are given as human symbols even where the study used another organism, and not in the table's order.

Column: pharmaceutics-03-00053.nxml--Isoenzyme
Caption: **Table 3**  Isoenzyme activity in pediatric population compared to adults and examplesCYP1A2CYP2C9CYP2C19CYP2D6CYP3A4MAO AMAO BN-MethyltransferasesUGTs↓ until 7-10 yearsAntiepilepticBenzodiazepineNAT2
Genes (6): CYP1A2, CYP2C19, CYP2C9, CYP2D6, CYP3A4, NAT2
